Paper: PMC2751798
Source: Rummagene, which extracts columns of genes from supplementary tables. Genes are given as human symbols even where the study used another organism, and not in the table's order.

Column: mv-v15-1906.nxml--Unnamed_0
Caption: Serum cytokines and VEGF levels did not show a correlation with age and gender (**Table 4**)  Correlation analysis of age, gender, duration of diabetes mellitus, HbA1c levels and macular thicknessCoefficient pVEGFIL-1αIL-6IL-8IL-10MIP-1αMCP-1EGF
Genes (5): CCL2, EGF, IL10, IL6, VEGFA
